Paper: PMC4470468
Gene lists read by software from the paper's tables and supplementary files (Rummagene). Names were converted to human gene symbols, whatever the organism studied; row order is not kept.

Column: v1.xml-Table_2-Unnamed_2
Genes (10): APOC3, WDR62, SEPTIN10, TIGIT, GLIPR1, PCSK9, LHCGR, PLEKHG1, TXNDC5, C1QTNF8
